Source: Rummagene, which extracts columns of genes from supplementary tables. Genes are given as human symbols even where the study used another organism, and not in the table's order.

Genes (33): SIX3, CDH15, IGDCC3, SLC22A5, SLC7A8, RDH5, HES7, RGS9BP, NFATC2, LRIT3, ANPEP, ENO1, TRIM25, EGLN2, UGT2A1, USP18, GAPDHS, VENTX, SLC8A1, IGFBP1, CILP, FGD4, CLSTN2, SLC6A8, BCL2, MSGN1, SLC16A9, IRGC, MESP2, SLC2A1, ARHGAP22, EGLN3, TBX6
Column: srep25929.nxml--BLAST
Caption: We listed the top 10 upregulated mRNA transcripts in each of the 4 groups (**Table 1**)  Top 10 upregulated annotated mRNA transcripts in the different PCP-treated groupsEGLN3GAPDHSENO1EGLN2SLC2A1IGFBP1SLC6A8IGDCC3FGD4SLC16A9ARHGAP22RDH5BCL2SLC8A1NFATC2CILPCLSTN2UGT2A1CDH15MESP2HES7ANPEPSLC7A8TBX6MSGN1SIX3SLC22A5RGS9BPUSP18TRIM25IRGCLRIT3VENTX

Paper: PMC4867433
